Paper: PMC4827216
Source: Rummagene, which extracts columns of genes from supplementary tables. Genes are given as human symbols even where the study used another organism, and not in the table's order.

Column: 13630_2016_29_MOESM1_ESM.xls-Total_variants-Gene_name
Genes (453): AAK1, AASDHPPT, ABCC12, ABCC3, ACAN, ACSM1, ACTA1, ADAMTS12, ADAMTS6, ADARB1, ADCY2, ADRA1B, ADRA2A, ADRB2, AFF1, AFF3, AGFG2, AHNAK2, AK2, AKAP19, ALK, ALOX15, ALS2CL, AMMECR1, AMPH, ANAPC2, ANKRD13C, ANKRD30A, ANO1, APOBR, ARAP3, ARMH3, ATL2, ATP13A2, AVL9, B3GLCT, BAAT, BACH1, BAIAP2L2, BCAS4, BLK, BRINP1, C14orf180, C2CD4C, CAMK1D, CAV1, CBLN1, CCDC144A, CCNDBP1, CDC25C, CDC42BPB, CDK18, CDKL3, CDKN2AIP, CEL, CFAP221, CFAP47, CFTR, CHD9, CHERP, CHIC1, CHST5, CHST7, CIITA, CILK1, CILP, CIZ1, CNOT11, CNTROB, COG6, CORO2B, COX10, CPEB3, CPLX1, CPLX2, CSGALNACT2, CSPG4, CST5, CTBS, CTSD, CX3CR1, CYP2D7, CYP46A1, CYP4A11, DCST2, DDAH1, DENND2B, DEPDC4, DHRS2, DIO2, DNAH10, DNAH17, DNER, DOCK4, DPPA3, DRC7, DTX4, DUS2, DUSP19, EIF4B, EPHA8, EVC2, EXOC2, EXOSC10, EYA1, F10, FAABTP, FAF2, FBN2, FBN3, FGD6, FGF11, FHDC1, FHIP1A, FHIP2B, FMNL3, FOXI3, FOXN3, FOXP1, G2E3, GABRP, GALNT10, GAN, GBP6, GFER, GID4, GIGYF1, GIPR, GJD2, GNAI2, GNB5, GOLGA6L10, GP6, GPI, GPRIN2, GRXCR1, GUK1, H4C5, HADHB, HAL, HBS1L, HDAC4, HELZ, HIP1R, HLA-A, HLA-C, HLA-DRB1, HMX2, HOXB3, HPSE2, HS3ST1, IARS1, IER5L, IFNAR2, IGDCC3, IGFN1, IGSF10, IL12B, IL4R, INTS9, ISM2, ITGB4, JARID2, JAZF1, JCAD, KATNAL1, KBTBD8, KCNK15, KCTD9, KDELR2, KIF1A, KIF24, KLF13, KLHL18, KLHL20, KRT33B, KRT75, KRTAP9-1, LAP3, LCTL, LEAP2, LETM2, LGALS9C, LILRB2, LILRB3, LIN54, LINGO4, LIPI, LMNTD2, LNPK, LONRF2, LRCH2, LRCH4, LRR1, LRRC15, LRRC37B, LRRC8A, LSP1, LTBP1, MAL, MALT1, MAML3, MAN1B1, MAN2A1, MAPRE3, MARK2, MATN1, MBTD1, MC4R, MCPH1, MDGA2, MEI1, METAP1D, MFSD11, MGAM, MGMT, MGRN1, MIS12, MPHOSPH8, MROH2A, MRPL19, MRPL35, MRPS15, MTCL1, MTMR12, MTSS1, MTTP, MTURN, MTUS2, MUC16, MUC19, MUC4, MUC6, MXD4, MYO10, MYO3B, MYO5A, MYO6, MYO7B, N4BP2L2, NANOS1, NATD1, NBPF6, NCK1, NCKAP5, NCOA3, NDC1, NDRG1, NDUFB6, NDUFS7, NEK5, NELL1, NFIB, NICOL1, NKX2-3, NKX2-5, NKX3-2, NLRP9, NPEPPS, NPHP4, NR4A1, NRL, NUDT18, NUFIP2, NUGGC, NUP107, NUP93, NUP98, OBSCN, OGDH, OR8D1, ORC4, PACRGL, PAX2, PCDHB12, PCGF5, PCNT, PDE3A, PDIA4, PHRF1, PIGT, PIGZ, PIK3R1, PIK3R3, PITPNM1, PITRM1, PLA2G2A, PLA2G3, PLAT, PLCB2, PLEKHA6, PLRG1, PNMA3, POLR1B, POLRMT, PPP1R16A, PPP2R5C, PPP6R3, PRADC1, PRND, PRRX1, PRSS50, PRSS8, PTPN21, PTPRG, PTPRN2, PXN, PYGL, R3HDM2, RAB35, RAB36, RAI1, RASSF4, RBFOX2, RBMXL2, RCAN2, RECQL4, REPIN1, RFNG, RFXAP, RHBDD1, RIMBP2, RIMS3, RMP64, RNASEH2A, RNF38, RNGTT, RNPEPL1, RORC, RP1L1, RPL14, RRP1B, RYR3, SAMM50, SAXO1, SCN10A, SCN3A, SCN7A, SEBOX, SEMA6D, SERPINE1, SERPINH1, SFTPD, SGIP1, SGK1, SH3TC2, SHE, SIK1, SLC15A1, SLC16A3, SLC34A1, SLC41A1, SLC48A1, SLC51A, SLC7A7, SMARCAL1, SNAPC4, SNX10, SNX2, SOCS4, SOCS5, SORCS1, SOX11, SOX30, SP3, SPATA31D4, SPOCK2, SPRN, SRA1, SRSF11, STAT2, STXBP6, SYN2, SYNJ2, SYNM, SYT10, TAB2, TAOK3, TBC1D12, TBCD, TBL1X, TCHH, TDRD9, TEAD1, TEX11, TH, THBS1, TMEM120B, TMEM18, TMEM259, TMEM260, TMEM63C, TMT1A, TNC, TOP3B, TOR1AIP1, TRDMT1, TRIM24, TRIM59, TRMT11, TRMT9B, TSBP1, TSHZ3, TSPOAP1, TTBK2, TTC21B, TTC3, TTN, TUBE1, TXLNA, UBE2J2, UBN1, URB2, USH1C, USP31, USP47, VASH1, VAV3, VPS13B, VPS35L, VRK2, VWA2, WASHC4, WDR45B, WDR97, WIZ, WNT9B, WWC2, XPA, XPC, ZDHHC1, ZFHX3, ZKSCAN4, ZNF140, ZNF146, ZNF292, ZNF296, ZNF33A, ZNF420, ZNF426, ZNF461, ZNF534, ZNF546, ZNF600, ZNF607, ZNF623, ZNF629, ZNF639, ZNF710, ZNF747, ZNF830, ZSWIM1, ZWILCH

Column: 13630_2016_29_MOESM1_ESM.xls-Total_Hmz-Gene_name
Genes (35): AGFG2, AVL9, CCNDBP1, CFAP47, CHERP, CHIC1, CHST7, CILK1, CIZ1, CST5, CTBS, CTSD, FHIP2B, FOXN3, HLA-A, HLA-DRB1, KDELR2, LGALS9C, LILRB2, LRCH2, LRCH4, MTSS1, NUDT18, NUP93, NUP98, OR8D1, PDIA4, PNMA3, RCAN2, REPIN1, RNASEH2A, SEBOX, TBL1X, TH, TTBK2

Column: 13630_2016_29_MOESM1_ESM.xls-Hmz_in_IBD-Gene_name
Genes (5): CILK1, CST5, MTSS1, OR8D1, RCAN2
